Gene lists read by software from the paper's tables and supplementary files (Rummagene). Names were converted to human gene symbols, whatever the organism studied; row order is not kept.

Genes (175): ACOX2 ADISSP ADK AFG2A ALDH7A1 ALMS1 ARHGAP11A ARHGAP19 ASPM ATL2 ATRNL1 AURKA AURKB BCL2 BDH1 BIRC5 BORA BRIP1 BUB1 BUB1B C3orf38 CAP2 CCDC167 CCNA2 CCNB1 CCNB2 CCND1 CCNF CD47 CDCA3 CDKAL1 CENPB CENPE CENPF CENPW CEP128 CIT CLCC1 COX16 CRLS1 CTDSPL2 DBF4 DCAF7 DDX46 DEPDC1 DLGAP5 DNAH14 EHMT2 EIF2AK4 ESPL1 FANCI FAR1 FBP1 FBXO11 FECH FZD2 G2E3 GALNT6 GART GINS1 GRAMD1C GRK3 GRSF1 GTSE1 H4C3 HDGFL3 HNRNPA2B1 HPF1 HPS3 IMMP1L INTS2 IRS1 IVD KIF14 KIF15 KIF18B KIF20A KIF20B KIF23 KIF2C KIF4A LONRF2 LSM6 MAGOHB MCM5 METTL15 MKI67 MLLT10 MMAB MMP16 MPHOSPH9 MRGBP MRPL19 MRPS26 MSH6 MYBL1 NAA16 NCAM2 NCAPD2 NCAPH NDC80 NEK2 NOP16 NR2C1 NRTN NSD2 NSUN7 NUF2 NUP160 PARPBP PDIK1L PDK3 PDSS1 PIF1 PLCH1 PLK1 PLK4 PNN POC1A POLA1 POLR3B PPM1E PRC1 PSRC1 RAB27A RACGAP1 RAVER2 RBBP9 RBL1 RBM12 RCHY1 RRM2 RRP15 SART3 SEPHS1 SGO2 SHANK2 SIKE1 SIPA1L1 SIX1 SLC25A23 SLC37A4 SMC4 SMURF2 SNRPD1 SPAG5 SPC24 SPC25 SPDL1 SRSF3 ST8SIA4 TBL1X TCHP TDP1 TMEM106C TOP2A TPX2 TRA2B TRIM28 TROAP TTK U2SURP UACA UBE2K USP13 UTP20 VIRMA WARS2 ZHX2 ZMYM3 ZNF22 ZNF280D ZNF639 ZNF703 ZNRF1
Column: 13148_2015_138_MOESM3_ESM.xlsx-COMMON_DOWN_Final_List-Gene_Symbol

Genes (135): ACADVL ACTA2 ADSS1 AHNAK2 AKAP12 ALDH1L2 ARID5B ARL6IP5 ATL1 ATOSB BMAL1 BMP2 BNC1 CARD16 CAVIN2 CCN5 CCNYL1 CD109 CDA CFAP300 CMTM3 CNR1 COL16A1 COL4A6 COL7A1 CPE CPVL CREBRF CRYAB CTSL CYB5R1 DGKA DGKD DHRS3 DNAAF11 DST DTX4 DUSP1 DUSP10 EID3 ELOVL3 ENPP2 ERP44 FAM120AOS FBXO32 FTL GABARAPL1 GASK1B GJC1 GLRX GM2A GNAI1 GPNMB GRAMD2A GSN GSTA4 HECW2 HOXA1 HOXA9 HPSE HSPA2 ID3 IGFBP6 IL1R1 IL1R2 IL6R KCNN4 KDM7A KLHL24 KRT81 LAMB1 LOX LYPD1 MAP1LC3A MAP3K8 MFGE8 MFSD6 MICAL1 MLLT11 MME MYO1E NAP1L5 NEBL NEDD9 NEK9 NTN4 OLFML3 P4HA2 PARM1 PCMTD1 PDE4DIP PDLIM4 PLEKHA7 PPL PRDM1 PRNP PSAP PTGER2 PTGR1 QPCT RFLNB SAMD9 SDC4 SERINC3 SESN2 SIPA1L2 SLC17A5 SLFN5 SNCA SOD2 SPAG4 SPOCK1 SQSTM1 ST3GAL1 STAT2 STOM STON2 STX11 TAGLN TGFBI THBD TMEM59 TPM2 TRIB1 TRIM29 TRNP1 VGLL3 VLDLR VSIR WDR45 WSB1 ZBED8L ZMAT3 ZNF557 ZSCAN31
Column: 13148_2015_138_MOESM3_ESM.xlsx-COMMON_UP_Final_List-Gene_Symbol

Paper: PMC4587865 (part 5 of 5)
